Source: Rummagene, which extracts columns of genes from supplementary tables. Genes are given as human symbols even where the study used another organism, and not in the table's order.

Genes (14): MMP3, CXCL13, MMP2, IFNG, IL6, MIF, TNF, IL7, TNFSF13B, IL10, MMP9, MMP8, IL13, IL17A
Column: fimmu-13-827865.nxml--Unnamed_0
Caption: value of serum inflammatory cytokine markers was investigated in the diagnosis of NMOSD ( **Table 2**)  Quantitative data of inflammatory cytokines in NMOSD patientsNIFN-gammaIL-1betaIL-10IL-13IL-17AIL-21IL-6IL-7IL-8NGF-betaTNFVEGF-AAPRILBAFFCXCL13G-CSFMIFIL-1RAMMP-2MMP-3MMP-8MMP-9

Paper: PMC8811147
